Paper: PMC4726092 (part 1 of 13)
Gene lists read by software from the paper's tables and supplementary files (Rummagene). Names were converted to human gene symbols, whatever the organism studied; row order is not kept.

Column: srep19429-s4.xls-tchol-go-Unnamed_7
Caption: Supplementary dataset 3
Genes (76): ROBO2, PRKD1, SERPINA1, PTPRN, APOB, LPAR1, ATP8A2, PLCB1, FOXP1, APOA5, PRKN, APOA1, LPAR2, NCAN, ABCA1, GATAD2A, ORAI1, ABL2, FN1, SYT9, SLC12A8, AMPH, TPM1, TGFBR3, CADPS, MAP2K3, KCNQ5, NDUFA13, NRG3, NEDD4, XDH, FRMPD2, PLEKHG5, SLIT2, GMIP, MARVELD2, PSD3, NOL9, CTNNA2, CHRM5, MYH4, COL24A1, EPB41L2, MT1A, DOCK7, CETP, OPCML, CACNG2, CELSR2, PAX2, SLC1A7, CDH11, ENPEP, BASP1, KCNMA1, ITPR2, ADD2, NCK1, SHANK3, NRXN1, ACADS, GRM7, ST6GALNAC3, HIP1, SGK3, ARHGDIA, PALLD, KCNJ3, ABO, DLG2, PSRC1, CILP2, ITGAL, ANGPTL3, PRKCB, THBS4

Column: srep19429-s4.xls-tchol-go-Unnamed_8
Caption: Supplementary dataset 3
Genes (115): SLIT2, PTPRT, RYR3, PLEKHG5, TBC1D10B, ANGPTL3, ADCY1, ROBO2, HTT, SPTB, NFASC, MAU2, KLHL21, ITGBL1, EXPH5, LRP8, KCNAB1, MT1F, CLRN1, FERMT1, HAPLN4, AMPH, EPB41L2, CACNG2, PTPRD, NEUROG2, SLC13A3, AK5, CDH4, CAMK2D, KCNMA1, LARGE1, ITGAL, USH2A, PRKN, CETP, LPAR2, APOB, ST6GALNAC3, FGF2, BASP1, MT1B, COL23A1, MTSS1, VCAN, ATP8A2, CDC23, ADGRA3, MYO1D, PAX2, ECE2, TPM1, ABL2, ST8SIA5, CNTN4, DOCK7, CDH11, XDH, RFXANK, MUSK, SHANK3, ADD2, APOA5, MYH13, ABCA1, NDUFA13, GLI3, FRMPD2, ERC2, PRKD1, COL24A1, GRM1, CDH18, SLC24A3, ATP8B4, DOCK6, CPA6, EGF, CACNA1S, ADAMTS2, DISP1, ITPR2, CTNNA2, ORAI1, CLCN2, NRXN1, MYH4, GYPC, ATP10A, PCSK9, KCNJ3, CAV3, DLG2, NEDD4, DCTPP1, GRIA4, RPS6KA5, GFAP, LPAR1, CACNG3, SNAP91, KALRN, PRKCB, SLC1A7, APOA2, CDH13, LDLRAP1, MYH8, PLCB1, CYP2C8, CD34, NDE1, PLEKHG4B, CACNA1A, CRIM1

Column: srep19429-s4.xls-tchol-go-Unnamed_9
Caption: Supplementary dataset 3
Genes (140): CDK5R1, DSCAML1, CDH4, CADPS, NEDD4, PTPRO, MT1G, DISP1, YWHAH, GRM7, KCNJ12, FCER1G, SYT9, ARL2, KCNJ3, AK4, LPAR1, HIP1, ERAP1, GAS7, MYO1D, TBC1D10B, PRKD1, APOA1, ROBO2, ABR, ITGAL, ANGPT4, APOA2, TNFRSF21, CDC27, APOC3, CAMK2D, NTRK2, MAGI2, DCUN1D3, KCNMA1, FBLN2, RYR3, MYH8, ITGB1, PDGFC, PCDH15, UNC119B, MCF2L, SERPINF2, MUSK, GYPC, ACAD9, ADCY5, COL23A1, ABCA1, CTNNA3, ACACB, SELE, AMPH, RASGRF1, MYH13, ST3GAL4, ACOX2, COL16A1, CDH11, MYL11, GRM1, TENM2, SLC38A8, ERC2, CDC23, DAB1, PODN, MTSS1, STIM2, NDE1, PRKCE, TBC1D9, SERPINB4, CACNA1A, STAMBPL1, FN1, PCSK9, CETP, BASP1, ABCG1, KCNIP4, TGFBR3, LARGE1, SLC1A3, ATP10B, ITPR2, STMN2, ADCY1, ADGRL3, APOA4, PRKN, PLCB1, CHRM5, CTNNA2, GFAP, MAPK8IP3, PHF13, APLP1, ATP8A2, RABEPK, CACNG3, ATP10A, CRIM1, DOCK6, GRM8, DOCK7, AK5, BMPER, CACNG2, SPTA1, CACNA1S, MT1A, SHANK3, VCAN, SGMS2, TSHZ3, ITGB3BP, APOB, SLIT2, ANGPTL3, NCK1, EXPH5, CARMIL1, CAMK2B, LRP8, SLC1A7, CDH18, SLC22A1, ACSM3, CDON, SNAP91, PNPLA3, LDLRAP1, ABL2, DOCK4, ZW10, GRIA4

Column: srep19429-s4.xls-tchol-go-Unnamed_10
Caption: Supplementary dataset 3
Genes (158): CCDC85C, APOC3, TLR1, MTSS1, MMP3, APOA2, MT1H, LRP5, STAB2, ZDHHC17, DOCK4, COL16A1, ABL2, RYR3, PTPRR, PRKD1, OPRD1, PRKCE, ATP8B4, LDLRAP1, GTF2H2, AGBL5, ROBO2, LPAR1, CATSPER1, BASP1, SYT6, ATP8B1, KCNIP4, CHRM5, PAX9, EXPH5, SLC1A6, SYN3, NRXN1, NRG1, NME1, BRSK1, MYRIP, SYNPO2, WFDC3, SGK3, CHL1, PSD3, KCNJ3, MYH11, NCK1, CACNA1A, PLEKHG5, PTPRT, MT1G, SLC22A1, TSHZ3, ADCY1, KCNE1, KCNJ12, ADCY5, PDZRN3, FRAS1, SYT1, KCNJ5, COL11A2, CDH13, CYP2C9, IGF1, DLGAP1, HDAC4, PRKCG, TRPC6, PKNOX2, MYL11, CACNG2, ACTA2, ANGPTL3, LRP8, MAP1B, SNAP91, FZD10, CACNA1S, GFAP, GRM7, VAV3, HASPIN, CAV3, PCDH15, ABCG1, DLGAP5, CAMK2B, SPTLC3, TGFB1, SCARB1, DNAH9, CLASP2, CDH18, SORCS2, PLCB1, ABCA1, PRKN, KIF26B, RRS1, ITPR2, DSCAML1, NDE1, THBS4, NTRK2, ACADS, TOMM40L, ADAMTS2, ITGBL1, MT1B, RELN, MUSK, MYH2, SGMS2, CERT1, ST3GAL3, GRM1, PTPRO, SBF2, APOA4, OXSR1, SHANK3, LANCL2, SHANK1, AK4, APOA5, CAMK2D, SPTB, LOXL2, SLIT2, MYH4, GRIA4, SARDH, MYH10, KCNA6, TRPV4, ABR, KCNAB1, KCNH8, PTPRD, PLA2R1, TP63, DLG2, APOA1, ADGRA3, HIP1, NCAM2, DSCAM, ATP10B, SRCIN1, NFASC, CNTNAP2, CDH4, TGFBR3, CHN2, FGF2, ABLIM2, GRID1

Column: srep19429-s4.xls-tchol-go-Unnamed_11
Caption: Supplementary dataset 3
Genes (166): DSCAM, VAV3, ERBB4, ADCY2, SLC1A2, BRSK1, TBC1D10B, ITGB1, PRKG1, NTRK2, ALDOB, SNX10, GRM1, CLCN2, SNAP91, NCK2, PNPLA3, ABCG1, ATP8B4, MTRR, ABCA1, PKD2L1, SLC1A1, ADAM22, MUSK, KIF3C, KCNH8, FCER1G, SHANK1, TGFB1, LRP4, ATP10A, HTT, ABL2, TNR, KCNA6, SGK1, CAMK2B, COL27A1, ERC2, DLGAP1, COL23A1, SLC25A26, COL5A1, CUBN, MMP1, CDH4, RIN3, RASGRF1, PCSK9, CHODL, PDZRN3, PTPRN, MYH13, CHRM5, MYL4, SPINK2, MYH11, NME1, MYRIP, BID, PPARA, LLGL1, APOB, TGFBR3, NPHS1, KCNJ5, PCDH15, JUP, GRM4, ANGPT4, SNX8, MYO1D, ARL2, PLAUR, SCARA3, TNFRSF13B, GRM7, KCNJ3, OSBPL6, PINX1, APOC3, LRP5, CNTN4, SLC27A4, SYT1, VAMP3, CDH13, CACNG3, LPAR1, CAV1, PTPRN2, ZW10, KCNQ1, MT1E, KCNJ15, CACNG2, G3BP2, COL16A1, MAPK8IP3, CPA6, BMPR1A, ADCY5, APOA1, MYH2, ADGRB3, SHANK3, LIPC, FGF2, PLEKHG4B, LDLRAP1, CAMK2D, ATP11A, CDC23, ST8SIA5, CACNA1S, CAPZA3, EPHA5, ANXA3, CACNA1A, SHANK2, PRKN, ACTA2, UTS2, EPHB1, ECT2L, MAGI2, APOA2, PLCE1, SRCIN1, SCARB1, ROBO2, DOCK4, PRKCE, NOX5, RRM1, MYH8, AMIGO1, FREM2, TSHZ3, MYH10, CCDC85C, APOA4, COL11A2, ATP8B1, ST3GAL1, MT1H, POR, CNTN2, OPRD1, NCALD, SLC4A4, SLIT2, CPD, BRCA2, SKA3, CTNNA3, NEDD4, KCNAB1, PRKCA, DLG2, RELN, SELE, FSCN3, NRG1, SLC6A3

Column: srep19429-s4.xls-tchol-go-Unnamed_12
Caption: Supplementary dataset 3
Genes (169): KCNK6, MSR1, MMP16, NPHS1, SPTB, GRIA4, TMPRSS3, GLI3, PRKG1, PTPRZ1, SCARA3, MYL11, DOCK4, ROBO2, PDGFRA, KIF26B, SRCIN1, SLIT2, LSR, MAGI2, SLC1A2, SGPP2, APOA1, VPS4B, RAB3IL1, ADCY5, CDON, CPXM1, MGLL, CACNB2, LDLRAP1, SLC27A4, DAB2, RYR3, KCNJ3, CATSPER1, AGTR1, NEDD9, KCNJ12, LPAR1, ABR, NEDD4, CNTN4, CDK5R1, RASGRF1, CYP3A4, RRS1, ABCG1, ZW10, MT1M, RB1, KCNQ1, ACTA2, TERF1, ASIC2, RELN, MYH13, A4GALT, MYH10, GABBR1, AMIGO1, BRSK1, ST8SIA1, SPTA1, CHL1, LIPC, CD44, PRKCE, OSBPL6, EPHA7, PCSK9, GRID2, PITPNC1, DLGAP1, CD34, RIN3, MYO1E, COL27A1, ANK2, DCUN1D3, MRTFA, ADCY1, COL5A1, SLC9A3, SELE, EMC7, MYH2, LDHD, SHANK3, GRM7, MMP1, MESD, ITPKB, KCNH5, ITGAE, ANGPTL4, FZD10, HDAC9, KALRN, MYO1D, CYTH3, GRM1, FGF2, SERPINF2, ABCD2, MYH11, SBF2, LRP4, APLP1, PINX1, THBS4, ELMOD1, ADGRG5, PKN3, DSCAM, CAMK2D, TRPC6, MAX, NFASC, DNER, IGF2R, VEGFA, EXOC2, HIP1, CLCN2, MTSS1, ITGB1, SHANK1, P2RX7, CYTH1, PCDH15, CADM2, BCHE, TGFBR3, EXPH5, PLCE1, LRP8, APOA2, ESR1, KCNE1, VDAC1, HMOX1, CDH13, ANXA3, GRM8, HTT, CYB5R2, SLC6A3, NLGN1, KCNH8, NTRK2, MYZAP, CNTN2, KIF18B, DAB1, LY6E, ANGPT4, ATP11A, FCER1G, PRLR, SESTD1, DLGAP5, PAPPA2, CACNA1A, MAP1B, KCNAB1, OXTR, CACNA1S, PXN

Column: srep19429-s4.xls-tchol-go-Unnamed_13
Caption: Supplementary dataset 3
Genes (190): CCNB1, SCARB1, SHANK3, GLI3, FCER1G, NTN4, MPP7, MYH10, PTPRM, FOXC2, TAC1, NTRK2, PRKAB2, XBP1, APOA1, ATP8A1, ERBB2, TNR, DOCK4, RELN, ITGB6, PKD2L1, RANGRF, ZW10, ATP10A, APOA4, GYPC, JAML, KCNJ5, SLC27A4, EPHB1, PLEKHA2, KCNE1, PRKCE, CAPZA3, KCNJ1, RB1, SERPINA5, SYT1, SNAP91, ST3GAL4, CNTN2, CTNND2, ACSM1, LPAR1, TNS3, MYH11, CACNA2D1, ST3GAL5, TYROBP, PKNOX2, CACNA1S, ADCY5, LDLRAP1, LASP1, GRID2, KCNK3, GRM4, ADAM22, ERAP1, CLASP2, MYO10, MUSK, CLU, SLIT2, RASGRF1, GAPDH, MYH2, KCNJ12, TRPC6, HTT, SHANK1, KCNA6, GPIHBP1, GSN, CATSPER1, VLDLR, CPQ, DKK1, SLC6A3, CRTC1, ADORA1, TNNC2, ARC, SELE, TGFBR3, SDHA, AMIGO1, MAGI2, DGAT1, CYP19A1, CNTNAP2, NCOR1, HMOX1, CDH12, ITGB1, ABR, PPP3CA, MCF2L, MYRIP, P4HB, AK3, PDZRN3, ADCY2, OPRD1, IGF2R, TBC1D5, CADPS, CAMK2D, CPXM1, GRM7, MMP3, KCNAB1, CHRNA3, KALRN, CACNA1A, PTPRO, CHAT, CAV1, CDA, ABCG1, SLC26A7, SPINT2, FBN3, USH2A, LRRK2, SYNJ1, LANCL2, CD36, DSCAML1, BRCA2, CDH13, GABRG3, CAV3, STIM2, EGF, FZD10, AGT, CCDC88A, APOH, VEGFC, PTPRD, CDK5R1, SNCA, MMP16, APOL1, C1QL1, MAGI1, KCNH5, CACNG3, CPS1, LTBP1, ROBO2, LIMA1, PLCE1, PTPRU, ABCA4, MYBPC1, COL23A1, GRID1, PRKCQ, EXOC2, ASIC2, FGF2, CALY, PRKG1, PLA2G1B, BICD1, ATP8B4, CAMK2B, SUSD5, APOA2, CACNG7, RRM2B, SHANK2, MAEA, NLGN1, CLIP1, SOS1, GRIN2D, DAB1, SSBP3, DLG2, RYR3, NR1H3, PPARA, HTR3A, A4GALT, CD34, SLC1A4

Column: srep19429-s4.xls-tchol-go-Unnamed_14
Caption: Supplementary dataset 3
Genes (202): TERF1, RASGRP3, GFAP, HSP90B1, NEDD4L, MYBPC3, JUP, MYO5A, CYP19A1, NEDD4, TRIO, RPS6KA4, OCLN, STIM2, LIPC, PTPRD, COL22A1, IGF1, GRIN2D, SLC22A1, EEA1, GRM7, RUNX1, GRIK2, LPAR1, ACSM3, APOA1, ABCG5, TRPC6, MYH2, VCAN, PROM1, PLA2G1B, RRS1, BRSK1, NLGN1, YWHAH, ALDOB, SCARB1, VDAC1, ADRB2, HTT, CAV3, PDLIM2, VLDLR, SLC13A2, AOX1, DNAH3, SYT1, SYT6, ABAT, PPM1B, CD36, APOA2, ST6GALNAC2, APLP1, NCK2, FGF2, SNAP91, FMN2, DOCK4, RELN, NECTIN2, CPT1A, NEDD9, ABR, VEGFA, NRG1, DCLK1, ERBB2, ITGA4, HEYL, ITPKB, EXOC2, ADAM22, CHN2, ADK, MT1G, SRCIN1, ATP10B, PCSK7, FCER1G, TGFB1, LRRK2, ADGRB1, SOAT1, CACNB2, NMT1, CACNG7, CNTN2, SPDEF, CPQ, TNIK, DLG1, ATP9A, ABCG1, AMIGO1, LLGL1, ATP8A1, ROBO1, SLC25A10, HRAS, OPRD1, EPHB1, KCNJ6, MT1X, CDHR1, MT1E, RGS2, RIMS2, FBN2, TBC1D21, AIFM3, SHANK1, PDZRN3, INSL3, PRKCE, PRKD3, MYH10, CAMK2D, PEPD, NUMB, CENPE, PICALM, ANXA3, SLC9A3, OPRM1, APOBR, AKAP7, PTGS2, CLU, PCSK9, CNTNAP2, CNTN4, ARHGEF15, JPH2, PLA2G7, LRP8, KCNK9, TIAM1, KIF26B, HAPLN1, DRD1, GRAP2, KCNAB2, GABRG3, APC, FRZB, RIN3, ADCY2, KCNH5, DSCAM, LDLRAP1, SERPINB7, SERPINF2, KCNQ1, KCNA6, APOL1, MPP2, CCNB1, GRIA4, CYB5R3, SLC6A3, SESTD1, EFNA1, GAA, PALLD, KCNH8, FOXC2, TRIL, MYL4, MAGI2, MCF2L, GRM1, ARHGEF10, RET, TAC1, CACNA1A, PTPRM, COL1A1, APOC1, TSHZ3, ACTA2, ANGPTL4, GRIN2B, APOC3, DLG2, KDSR, SPTA1, GLI3, KIFAP3, SELE, MYH11, KCNV2, SPTB, SLC13A3, SLC18A1, UNC13C, ABL1, RAC1, ADCY5, LRP1

Column: srep19429-s4.xls-tchol-go-Unnamed_15
Caption: Supplementary dataset 3
Genes (200): NGEF, LPAR1, MYZAP, MPO, TUBGCP3, ZNRF1, ABCG1, NUMB, C6orf15, LY6E, ASTN1, SCAI, ITPR3, KCNJ12, GPR12, CACNB4, STIM2, MESD, PDZRN3, ATP9A, TLR1, SLC1A4, SDC2, DNAJA1, SORL1, SLC1A3, CD34, FBF1, ACOX2, DDAH1, CNTNAP2, RASGRP3, HHAT, GRIA1, PPIP5K2, ADCY2, LDLRAP1, AADAC, KCNE1, CYFIP1, PTPRT, PPARG, COL15A1, ADCY7, APOC1, CHKA, GAP43, MAPK8IP3, PODXL, TTN, CLIP1, CAMK1D, ST3GAL3, PRKCA, PLCE1, CATSPER1, TGFBI, LEP, SELE, JPH2, ST8SIA6, MCF2L, CDK5R1, ERBB2, SPTA1, KIF18A, GRM4, APOA2, MYBPC3, SLAIN2, ANGPT1, LDLR, ADORA2A, LCAT, SORCS3, EGF, RELN, TBC1D14, PARK7, ADAM12, RIMS2, TACC2, CACNA2D1, KCNA6, ASIC2, PROM1, CHRM5, RUFY3, C1QB, ARHGAP1, PPARGC1A, VAV3, TIPARP, GRK3, PDCD6, SOAT2, APOC3, SCN2B, CRYAB, APOM, CERT1, PLA2G4A, PDGFB, GRIN2B, EPHA7, TRIO, RRM2, RAB3D, ITGAE, GRIN2A, MPP7, APLP1, APOA4, GRM8, TWF1, SELP, NLGN1, MYH15, APOA1, MYO7A, FRAS1, TOMM40L, ADCY1, GJA10, CACNG3, ARHGEF10, NTRK2, KCNH7, EXOC4, DAB1, PLCB1, HNF4A, ERBB4, SHANK3, VIT, ATP10D, SYNJ1, SLC1A2, SIX2, EFNA1, HPR, ATP10B, SERPINF1, MYH10, GRM7, DRD1, EPB41, LPL, APP, KCNQ1, ATP8B1, GABRA2, GABRG3, PLA2G4C, FXN, ALDOB, SCARB1, PTPRG, MYL4, AFTPH, CNIH3, PRKACG, CNTN2, P2RX7, ARHGEF15, LRRC4C, DOCK4, NCAPD2, CACNA1S, FGF2, CACNA2D3, PRKCZ, TGFBR3, PRKAG2, ITGB1, MT3, YWHAH, MYH11, PINX1, PTPRO, KCNAB1, CENPF, METAP1D, MYO1D, CNTN4, SERPINB3, KRAS, MT1H, HTT, WNT3A, PRKG1, ROPN1B, ERAP1, ATXN1, POU3F2, SLC1A5, SLC6A3, AK3, NCK2, PEPD

Column: srep19429-s4.xls-tchol-go-Unnamed_16
Caption: Supplementary dataset 3
Genes (207): APOA1, DGAT1, SLIT1, HIP1, DMXL2, CAPZA3, ATP9B, LRP8, NPHS1, DSCAM, GRM7, SLIT2, CLASP2, DBH, KCNA6, CDK5R1, TRPM2, SYNE1, HRAS, ASIC2, XYLT1, BLMH, SYT1, NRCAM, PCTP, ADCY2, CACNA2D1, SELE, ADAM12, TEK, PIP5K1A, GRIN3A, GRIP1, ECT2L, KCNQ1, JAML, NRAP, EHD1, EGF, KIFC1, GRID2, MCOLN3, CAV3, CACNG4, MPP2, DNAH14, TNIK, TAC1, FER, ATP10A, RAC1, MAPT, CATSPER1, RB1, SFRP4, ATP11A, SPATA13, APOC1, NEDD4, SCARB1, CCKBR, DLGAP1, NINJ2, CERS6, PLA2G2A, CAMK2B, SGSM1, CLCA2, FGF7, COL5A1, GRIK2, NGEF, IQCJ-SCHIP1, CACNG7, VEGFA, ABCG5, CYP1A2, APC, ARC, NRG1, KCNC3, IMPG2, LASP1, CNTNAP2, FOXL2, PARP4, LRP5, MYH6, PLCE1, ABR, KCNK1, TRIO, HTT, MYO5C, KCNE1, MS4A2, DAPK1, PROM1, TNR, PRKCI, CD34, PLA2R1, RASGRP3, ARL6IP5, PRKAA2, ACOX2, ITPR3, AIFM3, SCLT1, FGF2, APOM, CENPA, ERAP1, APOL1, NTN1, CHAMP1, LRPAP1, FREM2, LIPC, KCNJ5, SYK, SLC13A2, CDH13, SERPINF2, P2RX7, SHANK3, RASGRF1, ANK2, GLI3, CACNA1I, KIF26B, FABP1, JPH2, MAP2K6, TSSK4, ATP10D, CAMK2D, NISCH, ST6GAL1, EPHB1, SLC13A5, LRP4, LRRC4B, SYT6, ATP8B1, RELN, GRIN2A, DCLK1, AGTPBP1, CSGALNACT1, ABCG1, PILRB, STAR, PRKACG, KCNJ12, SGK3, NOS3, HTR3A, APOA2, SERPING1, ADAMTS3, PTPRK, RAB3D, DDAH1, PPP1CA, CHAT, COL13A1, ANGPT4, MLH1, ADRB3, CLU, CLINT1, CDH5, MPP7, SHANK1, TIAM1, NLGN1, MYBPC2, CYP19A1, CACNG3, PICALM, AKR1C3, NETO1, MYH10, KIFAP3, MYO3B, ADCY9, HPCAL4, SERPINA5, GALNT2, LSR, FXN, BMPR1A, ITGB1, SORT1, PTEN, SLC8A1, AK7, NR1H3, MAGI2, MYH11, PLXNA2, PPP1R9A, MTTP, TGFBR2, MYBPC3, MEF2C

Column: srep19429-s4.xls-tchol-go-Unnamed_17
Caption: Supplementary dataset 3
Genes (212): PKD2L1, CYP19A1, MMP14, RHOB, CAV3, DKK1, GRM4, SCARB1, FBF1, KCNE1, ABCG8, MYO1D, CD74, MYOM2, CBL, GRID1, MYL4, ATP2B4, ABCG5, MS4A2, CAMK2B, LCAT, PPP1CA, KCNK6, RTN4, ABCG4, PICALM, PDGFRL, GLDN, OPRM1, ITGB6, CASQ2, SLC26A8, EDIL3, SEH1L, QRFP, CNIH3, HMOX1, UGCG, TIAM1, GAA, CATSPER1, SERPINF1, EXOC2, OXTR, APOA1, KCNH8, SPACA3, VAV3, DUOX1, MYPN, KCNJ5, APOC1, CACNB2, CACNG6, DAB1, CACNG3, SELL, KCNJ16, MT2A, ARID5B, MYL2, AGTPBP1, PRKCD, RELN, GRID2IP, COL4A1, CDHR3, SELE, PRKCE, NLGN2, NME4, EGF, SCN5A, NPHS2, SLC1A3, LRRK2, KRAS, PRKACB, JPH2, PTPRF, GRIA4, MSR1, TRPC4, VLDLR, CHL1, MMP7, KCNJ12, GIP, FGR, ADAMTS19, ST6GAL2, APP, CCNB1, ABAT, ANO2, HEYL, COL1A1, LAMA1, EPHA5, GPIHBP1, RPH3A, AKAP8, ADORA2A, TACC2, PLA2R1, PLSCR4, OSBPL10, MYH11, WNT3A, FOS, SOS1, PLCZ1, ITGB1, PTEN, CNTN2, MYH6, EXOC4, ARHGEF15, KCTD13, ACACB, CD40, RPL22, SLIT1, CACNA1A, LOXL2, SHANK1, ADAM22, FGF2, SLIT3, IGF2R, LIPG, NTRK2, GRIN2B, APOH, ADD1, UNC119, KCNK9, TBL1XR1, CDH2, AP2B1, DSP, LDLRAP1, MYO1E, PTPRD, NGFR, NME1, RASGRF1, CDK5R1, MCC, MYH10, GABRA2, PRSS8, MAGI2, NLGN1, ATP8B2, PPP1R12A, LYVE1, SPTA1, AK7, CHRD, AGBL2, CALD1, DLG5, PRKD2, AGTR1, CACNG7, RAB3IL1, PITPNC1, SNX5, ADCY8, SYNGAP1, CDKN1B, PDLIM5, GLI3, TRIM32, PTPRO, LRP5, NR1H2, LANCL1, ITPR1, IGF1, DLG2, KIF20A, MYH2, HSD17B4, YWHAH, LRP6, DMXL2, VCL, MYH9, ERBB4, GABBR1, PDLIM2, LEP, KCTD16, CDON, CYP11A1, MYO10, NPC1, PTGS2, CSGALNACT1, MT1M, APOE, SLAIN2, ATP8B3, SLC6A2, ITGA8, CNIH2, RAPGEF5, NRAS, CENPE

Column: srep19429-s4.xls-tchol-go-Unnamed_18
Caption: Supplementary dataset 3
Genes (207): CACNB2, VDR, CPT1B, CACNG5, LAMA2, KATNB1, FGF14, DAG1, CERT1, MYH10, SPTBN1, RELN, ITPR1, ADGRL2, MUC6, FAS, TTN, PTPRE, CACNB4, TSPO, KCNK9, ZNRF1, ST8SIA1, CDK5R1, LRRK2, MYBPC3, KCNK3, EPB41, RAP2A, LIPC, VIL1, ADRB3, KCNJ1, CAV3, APLP1, FGF2, OPRD1, EPHA7, APOC2, MMS19, ACTA2, GLP1R, TIPARP, PTEN, NRCAM, DAPK2, RIMS2, KCNV2, LRP1, MYO5B, NLGN2, VDAC1, KCNJ12, ENTPD1, ATP11A, PPP1CC, STRA6, CRTC2, ADAM22, APOE, PDLIM3, CALY, CADM1, SLC1A3, APOM, ADAMTS14, GCKR, DRD1, ABCG4, SELE, ST3GAL1, NTM, HPR, REST, PAFAH1B1, JPH2, KCNH5, ARHGEF7, KALRN, OSBPL10, LRP4, MYH9, ST3GAL2, KLF4, ITPR3, FOXC2, GRIN2A, RPS6KA5, SERPINB13, ANK2, FCER1G, PON1, SMO, TNR, NOX5, TIAM1, PPP3CA, ADCY7, TBC1D8, DAB2, KCTD13, RAC1, LEP, PRKACB, ATP2B2, CENPA, SYNDIG1, IGF2R, PTPRM, MYH6, SHANK3, SGK2, EP300, CDH9, EPHA4, BMP4, CACNA1D, FXN, KCNJ2, SIX2, PPT1, AMIGO1, G3BP2, SHANK2, LANCL2, KCNN4, GPR12, ERAP2, P2RX5, SPTB, EMX2, CNTNAP2, SDC2, TNFSF12, COL27A1, GRID2IP, HTT, HTR3A, P2RX7, PTPRO, ECT2L, RAPSN, FREM2, MYH7, RGS22, SLC1A2, SHH, ABCA5, JUP, PLCG1, LMF1, KMT2A, RNF6, GRIA4, ITGB1, CTNNA1, ALS2, KCNE1, ATP9B, FGR, APOBR, SGK1, AGBL2, NLRP1, LAYN, ANKH, GRM4, LPL, ARC, CACNG3, SULF1, DLG1, DGAT1, ARFIP2, LCAT, CACNG4, CDCA5, LDLRAP1, ADD1, OPRM1, CDH13, ABCG1, MYO5C, IL1B, SLC1A5, ABCA4, IL12A, IP6K3, PRKD2, CPE, KIF18A, MAPK8IP3, ZW10, BIRC5, CYP1A2, MYL3, NME4, SESTD1, SLC6A4, COL5A1, ERBB4, BCHE, KCNQ1, PKP4, RASGRF1, CNTN2, FGF10

Column: srep19429-s4.xls-tchol-go-Unnamed_19
Caption: Supplementary dataset 3
Genes (207): SYNJ1, CACNG3, SYNE1, MAPT, ATXN1, ATP10B, CADM3, DBH, KALRN, CYB5R3, SREBF2, F2R, PITPNB, SKA1, SCG5, PKN2, PPP1CB, NEDD4, VIL1, CPXM2, TAC4, KIF26B, DLG1, ARC, KCNIP1, SPDL1, NFKBIA, S1PR1, NTN4, NRAS, ATP8B3, LPL, AKT2, GPLD1, ARHGEF15, MYO1E, APP, NRAP, SFRP4, CPT2, TNXB, GABRG3, TNR, PPP1R9A, MCF2L, PRKD2, RAP1GAP, LRRC4B, KCNA6, CD36, NPHS1, SLC6A3, RGS12, NECTIN2, SIK3, ABCG1, SHANK3, RYR2, ITGB1, ARPC1A, PDGFRA, NCAPD3, NDUFAB1, PRKCG, APOE, DRD2, LLGL1, CACNB2, MYO9B, GLI3, PTPRO, KCNE1, ARF6, VPS4B, SHH, ARHGEF7, SAA2, FXN, KCNA1, NIPAL4, DRD1, ACACB, ROR2, LDLR, NECAP2, CHAMP1, SYNDIG1, APOC1, VCL, KCNJ15, GRM3, CDK5R1, LDLRAP1, ST8SIA1, AGT, MAP2K1, TRPM7, CENPF, P2RX7, COL15A1, LIPG, MYOM1, PTPRS, LRP5, PCTP, VLDLR, SIPA1L1, ADAM28, NAV1, BCAN, SPTAN1, APOBEC1, EXOC2, TWF2, SARAF, ST6GALNAC5, RASGRP3, TTN, RTN4, ADAMTS13, MAGI2, ANXA3, SNCA, FOSL1, EDIL3, SHANK1, FGF7, MS4A2, KCNH5, EXOC4, DOK7, SNAP91, TAC1, ARHGAP26, HSP90B1, CNIH2, FGD4, MMP26, COL1A1, CDON, SLC13A5, ERBB4, STK25, DOCK1, BID, MINK1, MT1X, UTS2, HMOX1, ANO3, SNX17, TRIM32, ADCY7, HEG1, CPE, CD5, EFNA1, SCHIP1, P2RX5, SHROOM1, F10, SYT1, WT1, STAB2, STARD3, ACVRL1, SERPINE2, CNTNAP2, SCN2A, KCNJ5, COL5A1, RASGRF1, CNIH3, EPHB2, LRRK2, TRPC3, KCNAB1, DEDD2, LRRC4C, ADCY2, GRIA4, GABRA2, SERPINA11, PDGFB, SIRT1, GRIK2, CACNA1I, NDRG2, AHI1, GRID2IP, KCNK3, CACNB4, CHRD, ATP11B, ITGB6, ADAM19, RAB8B, TXNRD2, ACOXL, KCNJ18, GAA, KCND3, ABCA4, CRKL, AGTR1, ATM, PLEKHA3

Column: srep19429-s4.xls-tchol-go-Unnamed_20
Caption: Supplementary dataset 3
Genes (206): KCNJ5, TRPM2, PLA2G4A, CRH, ERBB4, LAD1, KCNH2, ADAMTS3, NEFM, KCNJ15, GRIN3A, CYB5R3, MMP10, KCNQ1, RTN4, PLA2G4B, FABP7, GRIK2, CDKN1B, GATA4, EPHB2, ACVR1, GABRA2, ITGB1, TIAM1, VLDLR, ZFYVE16, RELN, GRK4, CACNA1I, LAMB2, MYH7B, SGK1, MLH1, CNTN2, RHOG, SCARB1, KCNV2, SVIL, RASGRP3, ACTA2, MYOZ1, FOS, CDA, CD226, ATP8A1, CHRD, PCSK5, RAP1GAP, SGMS1, NGEF, MYZAP, ABCG1, ST6GALNAC4, NLGN1, ANGPT4, MAGI2, KCNN3, CD74, LPL, SESTD1, CDH23, COL13A1, PLXNA4, APOC3, STARD3, MYL3, ITPR1, WNT3, EYA1, CAPZA3, KCNK6, SYNE1, FGF2, MCF2L, PLA2G7, NT5C1A, IGF1, DCC, TBC1D31, NME6, KCNT1, CACNG3, MMP13, MYO18B, ADAMTS8, EGFR, ACOXL, HNRNPK, ARC, LIPC, NOS1, CHAT, SLC26A1, ALS2, SLC1A1, SLC25A20, PROM1, FGF10, ABCA5, PON1, PRKCH, CPM, HMMR, CAPRIN1, RPH3A, THAP1, SLC7A7, NPR3, PICALM, ATP11B, FXN, AGRN, SCNN1A, RPL22, ANGPT1, JPH2, ABCD2, MYO6, ACACB, STMN2, C1QL1, GRIK3, PKD2, SARAF, WNT3A, DKK1, PDLIM5, CTNND1, KCNE1, P2RX7, SLIT1, PRKCG, GDNF, FOXL2, SCN1B, P2RX5, GRID2, TRIM32, LRRC4B, SNX30, ICAM1, PLEKHA2, SPOCK1, DOCK1, APOE, GRIA4, FAS, POU3F2, DNAJA1, CPVL, DAB1, PPP3CA, PTPRD, FCER1A, ZW10, KCNJ18, TMOD1, LRP6, DYNC2H1, SLC1A3, TWIST1, EXOC4, PTPRO, ADAM28, LDLRAP1, TNC, AMIGO1, TRPM7, ARHGEF4, SERPINA9, PLPP3, GRIN2B, HMOX1, PTPRB, ESR1, NLGN2, FOXC2, SOS1, PTEN, RAP2A, STATH, CELA3A, TUBG2, CD3G, ABAT, SOAT1, STX12, MYO1E, KIF26B, CDH8, MAEA, PINX1, CRP, SPICE1, ATP8B1, ADGRF4, PCYOX1, NRG1, CACNG6, LCAT, DMXL2, TTC3, RASGRF1, SHANK3, ARHGEF10

Column: srep19429-s4.xls-tchol-go-Unnamed_21
Caption: Supplementary dataset 3
Genes (198): EHD1, DLG2, CACNG5, APOM, DAB2, CIB2, NPC1, SEH1L, KCNJ11, CHRNA1, CATSPER1, CACFD1, CARD10, ATP10A, PTPRU, IRS1, FITM2, ABCG1, SLIT1, DKK1, ABR, PDE4D, KCNV2, TP63, TRPM2, SRCIN1, DRD3, EMX2, SPTA1, SESTD1, COL4A2, BICD1, LASP1, CERT1, CACNB2, SERPIND1, LCAT, MYO10, MYO18B, CUX1, SHANK3, SULF1, DCBLD2, GRIK4, ABCG5, FMNL2, GPIHBP1, HLA-B, AHCYL1, DRD1, MAGI3, SNX10, SLC4A11, GRIK3, YARS2, KCNN3, ARHGAP1, ZNF746, TAC1, CELA3A, COL22A1, KCNAB2, PTCH1, MMP27, NOS1AP, COL18A1, NR1H3, WFS1, ITGB1, RUFY3, HEYL, SLC7A2, CDK5R1, SHANK1, SCN2B, PRDX3, SERPINA10, LRP8, KCNMB3, RASGRP3, PLEKHG1, TEK, CAMK2B, CPE, NDRG1, APOC1, PPP3CA, ECE1, HYAL2, IGF1, ERBB4, SELE, CDON, DDAH1, MYH7, OXTR, PRKCA, MAP2, VAV1, C1QL1, NPC2, NEDD4L, EPHA5, DEGS1, PEX7, RTN4, ACOX3, MYPN, CBL, ATP9A, SLC1A2, LEP, ARHGEF7, NUMB, F2R, DMXL2, KNCN, DCC, CADM2, IBTK, CDK5RAP2, HIKESHI, CPXM2, PAFAH1B1, APOE, KCNQ1, TRPC4, AGBL4, PPP1CC, ADCY7, FGF14, FBLN5, RYR1, LHX6, FRZB, CCL3, PLEKHA5, GRHL3, FOS, TNNC2, ANO2, TRIO, RPH3A, PGM2, KCNJ1, PTPRN2, FABP4, TPM3, APP, WNT3A, LDLR, EFNB3, PLA2G4A, HDAC7, DCHS2, CENPE, RGS4, SPTB, CDH1, CACNA1D, EGFR, SAA1, SLC25A11, MAD2L1, CDK5, KCNJ5, MYH2, GRIA4, EPHA4, KCNK6, CNTN2, CACNG6, APOL6, COL13A1, NTM, LLGL1, PLA2G1B, MYH10, MMP7, MAP2K1, GRIN2A, ARC, DLG1, CXCL16, LRPAP1, NRCAM, GRIN2B, MYL6B, KNTC1, ATP8A1, CALCA, MAPK8IP2, PTPN6, NECTIN1, GRIN3A, ARHGEF10, CAPZB, SERPINE2

Column: srep19429-s4.xls-tchol-go-Unnamed_22
Caption: Supplementary dataset 3
Genes (205): HEYL, DGKI, PLCE1, CPM, EPHA3, ERBB2, LAMB3, APOE, LEP, MYH3, WNT3, PLEKHG2, PICALM, DAAM2, CHAT, SYT1, EFNA5, CDCA5, PON1, ARHGAP1, ITGA8, VPS4B, ABCG1, TOP2B, CDH2, MYL5, CDH12, ALS2, GRID2, LDLRAP1, HNF1A, PDGFRA, DOK7, COL6A5, MMP9, TNFAIP6, MAPK9, SH3GL2, LRRK2, CD209, SV2C, GDNF, FOXB1, PARVB, ADAMTS14, CACNB2, POU3F2, CACNG8, KCTD13, ACOX1, TRPM6, RAB3GAP1, IRS2, CERS1, SARAF, HEG1, CAPN2, MYO10, FMNL2, RGS7, CD3E, GRIK4, ABCG5, LRP4, HTR3A, ADRA1A, CACNG4, CNTNAP2, TGFBR2, DNAH5, GCHFR, XYLT1, CLDN16, PEAR1, RYR2, SCARB1, SLC18A2, KCNQ1, AMIGO1, PTPRJ, MYBPH, MYOM1, TRPC4, KCNH1, PPP3CA, MPO, CRHBP, KCNMB3, REST, EGFR, CUL3, PODXL, CERK, CD226, MYBPC1, PTCH1, PTPRC, SLIT1, PKN1, RTN4, MSMO1, PDLIM2, GREM1, PDGFB, ATP2B2, DNAJB2, ATP10D, SHANK1, HTR3B, ATP2B4, OSBPL11, KIF18A, PRKCG, ABHD5, CATSPER3, PIK3R1, MYO1A, SOS1, VAV2, PKD2L1, OXTR, NAV2, TACC2, SLC1A3, CACNB4, PIGL, RABGAP1, CDK5R1, TRIO, TAF9, CPB1, GRIA4, ADORA1, KCNJ12, FGR, NLGN1, CASQ1, ADAM32, PTGDR2, ATP9A, WNT3A, GAA, EFNA1, TMEM123, CLSTN2, RUFY3, CPE, RAB3C, KCNH5, CLVS1, KCNJ14, ARHGEF7, FMO1, ATP10A, LAMA1, CAPRIN2, SHANK3, ACSM2A, DNAJA3, KCNV2, TBC1D2, GRIK1, LIG4, PRLHR, PTPRO, C1QB, GSN, ATXN1, APOM, MYH2, THBS1, KCNAB2, LIPC, ADCY8, SLC1A6, SIPA1L1, SMC2, LANCL1, HDAC9, SERPINA10, FRZB, STMN2, VEGFA, CACNA1D, PLA2R1, DBH, CYP19A1, CALD1, APP, AGT, LHX6, LMX1B, ST3GAL5, ST6GALNAC1, GLRA1, MT1E, DAG1, SORL1, TIAM1, KLF7, SMPD4, MYO7A, KNDC1, SHH, SYNDIG1

Column: srep19429-s4.xls-tchol-go-Unnamed_23
Caption: Supplementary dataset 3
Genes (199): CLCA2, GRID2IP, CDH13, LAMA5, LEP, TMOD2, CAMK1, SDC2, PKD2L1, APOL6, VLDLR, MSR1, SRGAP1, SMAD1, RASGRP3, CDH1, CACNG4, TMPRSS3, PAFAH1B1, SGMS1, F2R, CH25H, CPZ, GPM6A, EPHB3, DSTN, RAPGEF5, MMP2, IBTK, CDH12, SHANK3, MSC, CDK5R1, ARHGAP26, NBN, TNR, TNFSF12, GLRB, EPB41, CHAMP1, EXOC4, TRIOBP, KCNJ1, MINK1, VIT, LRRC4C, FOXB1, NRCAM, KCNA6, KCNJ11, PITPNA, TGFBR2, ACOX1, EDARADD, HTR3B, ITSN1, CATSPERB, KCNK3, DLG4, ST6GALNAC2, WNT3A, DMPK, PCK1, LRP1, CSF1, MLXIPL, DAB1, SAA2, MPZL2, EMX2, CHRNA7, PRKCA, GUK1, CD226, IHH, PROM1, PLA2G1B, MYH2, BIRC5, TNNT1, DOCK2, MMP21, AJUBA, SPDL1, PPP1CB, CDH7, ECHS1, SERPINE2, TSHR, PSEN1, SOAT2, RCAN1, NETO1, GRIN2B, KCNE1, CACNB2, ITPR3, CRYAB, MYO7B, DLGAP2, SCYL2, LDLR, AKT1, GRIK1, MYL9, RELN, LIPG, PCSK5, PXN, GRIN2A, RHOB, RAP2A, STAB1, CNTN2, DNM1, SPINK6, SHANK1, ARHGEF7, SESTD1, ARHGAP15, AHCYL1, ABCG5, CORO2A, AGBL4, SH3BP4, NCK2, FKBP1A, NCALD, SCN10A, KCND3, SMC2, COL6A6, DAAM2, ADIPOQ, SLC1A3, KCNJ5, SCARF1, LRP4, EGFR, HIPK2, PDGFRA, PARK7, MEF2C, MYO3A, OSBPL11, PPP3CA, GPHN, WDFY1, SLC1A6, EGFLAM, OCA2, RAB27A, CLIC4, NTN1, PTPRA, RB1, SCAI, LRRK2, SYNPO2, KIF21A, TUFT1, APP, PATJ, CERT1, MYH3, ZDHHC17, KCNJ9, MSMO1, CACNA1C, CAMK2B, MYL3, SCARB1, HDLBP, VCAM1, TGFB1, RGS14, LRP8, ADCY9, AHR, GRIA4, GRIN3A, APOE, ARF6, CRHR1, CHKA, APOC2, SERPIND1, ROBO1, SPTBN1, PNPLA2, SNX27, CYTH3, SHANK2, NLGN1, MMP26, ST8SIA4, SLC19A2, P2RY1, KCNMB2

Column: srep19429-s4.xls-tchol-go-Unnamed_24
Caption: Supplementary dataset 3
Genes (201): TK1, NGEF, SNX14, CCKAR, P3H2, RREB1, PICK1, ATP8B2, COL19A1, SLC26A2, CACNB2, PARD3, PPT1, ATP11A, COL5A1, ENPP2, AP2A2, CACNA1B, PATJ, CRHR1, SHANK3, GNAL, MBP, TAC1, MYOM1, CERT1, KCND3, WASF2, SEMA3A, CGNL1, APOC1, FXN, NUP62, LRFN2, TNXB, SRGAP1, LASP1, MS4A1, COL26A1, KRIT1, PKD2L1, CNTN2, FAS, ACE, ABCG1, CAV3, ERBB2, PMVK, ITPR3, SYT1, MSR1, SORL1, PPP1R9A, RB1, PAFAH1B1, CACNG3, SNX9, MYO1F, COL8A1, RAB5A, PRKCA, ST3GAL6, SNX17, NLGN1, SHISA9, NOS2, SHANK2, ADRA1A, KIFAP3, PPARG, OSR1, CTNNAL1, FOXC2, PPP3CA, GRIA1, HAPLN2, ECE1, KCNK6, APOC2, AXL, ADCY8, CNTNAP2, TNNT2, JUP, EGFR, RAB11FIP3, FGF2, GRM3, EXOC4, CHD7, PTPRO, ABHD5, AKAP6, SOS1, MSC, PTEN, DGKI, EYA1, SFRP4, AXIN2, SPOCK1, SLC11A2, RASGRF1, SELL, CAPZA3, MMP1, AAK1, CDH12, TGFB1, ROBO1, ALG9, CLVS1, SPICE1, ANK3, ACADM, B4GALNT2, WFS1, CTNNA1, CAPRIN1, MYO1B, KCNJ5, EPHB2, PPM1L, NPHS1, TNR, KCNJ10, P2RX1, SYNJ2BP, PTPRH, KCNB2, TRPM6, LMF1, KANK1, APOH, NTN1, TUBG1, MYL1, ADAMTS13, MS4A2, DPP4, LHCGR, LIPE, OCA2, PLA2G7, AMIGO2, CPA3, PLEKHG1, POU3F2, GRM5, PCSK5, SLC1A2, TBC1D9B, ABCA5, KCNK3, KCNV2, NLGN2, YWHAH, RUNX1, CFTR, CHRNA7, S1PR1, NGFR, RAP1GAP, NT5C3A, KCNJ15, EHD3, BAG5, LDLR, CAMK2B, LGI1, ATP2B4, DAB1, SLC39A11, NRDC, ADRB2, VLDLR, SLIT1, EDN1, SERPINB11, ADORA2A, PLEKHG2, SCN5A, TBX1, KCNJ12, PEX7, UBR2, CYB5R1, RTN4, LAMA5, PLEKHA2, DCC, MYL6B, DIS3L2, ARHGEF28, ARRB1, LRP8, CACNB1, KCNT1, CPB1, GRIN2A, COL4A4

Column: srep19429-s4.xls-tchol-go-Unnamed_25
Caption: Supplementary dataset 3
Genes (188): CARD11, REST, COL4A1, LAMA1, SHANK3, ST8SIA3, MINK1, DMPK, GRIN2B, PNPLA2, LPL, TSPO, IL7, APC, GRIK4, CD44, FEN1, SYNPO, SCIN, CHRNA3, LRP8, ACADM, GLRA3, LPA, SPTA1, NDEL1, FOXG1, GPM6A, CCNB1, ADRB2, SLC1A1, CNTN2, NOX4, NPHS2, TGFBI, CDH23, PXN, TIAM1, NUMA1, ADCYAP1R1, LLGL2, CACNA1C, ADCY9, RAP2A, PGAP2, ABCG1, AGBL5, CLDN16, LIPC, PLPP3, GRIK1, RELN, SEH1L, NCOR1, CSF1, KCNMB2, MYO3B, DPEP2, WFS1, DIS3L2, NLGN1, SYDE1, NRG1, ST3GAL5, DOCK2, LHX6, SRGAP1, CD36, CACNA1G, MAPK8, NUMB, FXN, PLA2G4A, ADAMTS8, HMOX1, CYTH3, ADRA1A, KCNJ1, CDON, DNER, CDK5RAP2, NUP85, WFDC13, SLC30A1, ATP9B, CACNG4, MAN1C1, AHI1, CRBN, ARPC5L, KCNJ15, APOE, DNAJA3, DBH, PDGFRA, APOL1, MMP13, KIAA0319, SLC30A8, SPACA3, CH25H, TMOD1, PLEKHG2, KCNN1, RASGEF1C, PICK1, EPHB2, APOF, SYNC, ANKS1B, NPS, MMP8, ATP10D, FOXC2, GOLGA4, PKD2L1, ITPR1, ITGA5, HOPX, CPZ, KCNK6, APOM, KCNJ5, HEG1, PDGFRB, SLIT3, NECAP2, ADNP, TAC1, PAFAH1B1, CAMK2B, BCR, CCR7, PTPRO, KCNMB3, CNIH2, CHRD, MYL5, GRID2, TRPC4, PPP3CA, MYO10, BCL2, DLG4, GRIN2C, RAB11FIP3, TCF7L2, SLIT1, AIFM3, GJC1, TRPM3, KCNQ1, SCN2B, TBCD, DVL1, C1QA, ERBB2, SPTBN4, TEK, DRD2, ARHGEF15, VAV1, ATP10B, LRRK2, DSC3, MNAT1, GABRA2, FCHO1, TNNC2, EGFR, ATXN1, DOCK10, KCNT1, LRPPRC, SCN2A, SERPINA5, ADORA1, TUB, KCNJ4, DOCK1, RGS4, HIPK2, ADORA2B, CAV3, MYL7, MYBPC3, GPR55, CDK5

Column: srep19429-s4.xls-tchol-go-Unnamed_26
Caption: Supplementary dataset 3
Genes (190): ARHGEF15, TIAM1, CPD, CHRNB2, KCNH1, DISP3, SPACA3, SHH, PTPRO, WFS1, AGTPBP1, ATP2B2, SMPDL3B, CPA3, RPH3A, KNDC1, TNFSF10, MDGA1, APOC2, SLC19A2, PRKCA, YWHAH, LHCGR, SCN8A, ECE1, ERBB2, BCHE, AK8, ADCY7, RSU1, DNER, NTRK1, ADRB2, APOL1, NPC1, MYO5C, RECK, LIPA, GLP1R, RHOH, CACNA1B, TACC1, EPS8, CNTFR, PLA2G2A, ITSN1, TRPV1, GRM6, SERPINF1, RAB3D, ARC, SPTAN1, CD164, ADCY8, ARHGEF38, NLGN1, RNF6, ANXA11, RYR1, GM2A, PTPRJ, CALY, CNTNAP2, PDGFB, NCOR1, CUBN, ROBO1, PLCB4, LAMA5, KCNE1, SKI, SRCIN1, CCNB1, VLDLR, EGFLAM, ADRB3, ATP8B1, STMN2, ITPR3, RELN, DOCK10, COL8A1, KCTD8, CDK5, ETFA, CDH10, PIP5K1A, BET1L, EDNRA, LIPG, SPOCK3, TEK, B4GALNT2, PITPNM1, ROBO3, CAPRIN2, LAMA1, ADD1, ATP10B, KCNK6, DGAT2, SLC30A8, SHANK1, ITGA4, CNTN2, KCNJ12, PITPNA, KCNAB2, SAMD8, DVL1, MYL12B, REST, ADCY9, PDE1C, KCND3, OSBPL5, CCR7, STAR, MAST4, KCNJ15, ARRB1, MMP14, SPOCK1, CDK1, NOX4, KCNJ6, AXIN2, CACNA2D1, LCAT, CDCA5, BCL2, ALK, TBC1D13, SULF1, SAA4, ADAP1, MPO, MFAP5, GAP43, HNRNPK, DMPK, NXPH3, MMP10, ERBB3, INO80, STAT1, FABP4, BMP6, F2R, DAB1, MTOR, CBL, NRG1, PTPRM, PROM1, CLCA1, RASGRP3, NECTIN2, DOCK8, ZFYVE9, NGF, JAM3, CDON, TAC1, MMP11, PTEN, PEX5, CTNNB1, GLDN, SYNJ2, MS4A2, PLSCR4, MYO5A, EXT1, KCNV2, KCNJ8, CXCL6, MAPK8IP2, CAMK2B, ALDOA, NPY1R, BCAM, TRPV4, TPM3, NISCH, ATAD1, PLK2, AGTR1, ATXN1, EPHB2
